Paper: PMC11372217
Gene lists read by software from the paper's tables and supplementary files (Rummagene). Names were converted to human gene symbols, whatever the organism studied; row order is not kept.

Column: 41467_2024_51882_MOESM7_ESM.xlsx-Fig_1a-Unnamed_7
Genes (177): CSNK2A1 AIFM1 H4C1 PIK3C2A ALB REPS1 SEC16B DSG2 EPS15L1 IGF2BP1 SLC25A5 MOV10 SLC25A13 TMEM33 ATP5F1B RAC3 GALK1 STON2 ITPRID2 ANPEP IQGAP2 VIM CCT6A IMMT AAK1 FASN ACSL4 HSPA9 P4HB RAN VCP SLC25A1 EIF3I FARP1 PABPC1 CCT4 H2BC12 BAG2 ATP5PO IDH2 BAG6 SYNJ1 CAMK2B H2AX RPUSD3 TFB1M FMR1 ERLIN1 CD59 TPM3 ACSL3 LRPPRC HADHB IGF2BP2 NT5E PRPF31 FLOT2 IGF2BP3 ATP5F1A HSP90AA1 CAMSAP3 TOM1 EIF3B MAP7 DDOST ARPC3 AP1G1 HIP1 HNRNPU YES1 PPP1CA UBAP2L LIMA1 SAMM50 SCD DDX5 SEC13 EIF4A1 EPRS1 NUCLEOLIN AGO2 SNX9 NAP1L1 GNB2 FLII SEC16A TJP2 SEC24A CTNNB1 AP1G2 SPTAN1 CORO1C HSP90AB1 NPM1 GAK HSPD1 HNRNPH1 RRBP1 TUFM PICALM RALBP1 DHCR24 EEF2 BMP2K PGAM5 DAB2 PCBP1 GLUD1 HADHA ATAD3A GAPDH EGFR GNAI1 RBM14 OGDH PLEC FCHO2 TECR HSD17B12 VDAC1 CHCHD3 HDLBP CORO2A ZNF66 NUMB HSP90B1 CORO1B CLTA ATP5F1C KIF11 HSPA5 HSPB1 TF POR CTTN HNRNPA2B1 DHX9 EPS15 ACLY THRAP3 HSPA8 XRCC6 G3BP1 DSP HNRNPM ABCE1 SPTBN1 TMOD3 SEC23A LAD1 PADI4 HIF1A FXR1 LMNA ARHGEF2 LMO7 UBA52 EEF1A1 USP5 EIF3G NONO CCT8 ABCD3 HSPA1B ILF2 TBC1D10B VIL1 PPP1R12A IGF2R DBN1 CANX PKP2 SPECC1L SUCLG1 DIMT1 CCT3 A1CF
